Paper: PMC11808503 (part 1 of 3)
Gene lists read by software from the paper's tables and supplementary files (Rummagene). Names were converted to human gene symbols, whatever the organism studied; row order is not kept.

Column: mmc1.xlsx-Annotation-MyList; mmc1.xlsx-Annotation-Gene_Symbol
Genes (243): ABCA1 ABCA12 ABCG2 ACKR3 ADD2 ADRA2C AIDA AKR1C3 AMIGO2 AMOTL1 ANTXR1 APOL4 ARHGAP20 ARHGEF39 ASF1B ASZ1 AURKB B4GALNT3 BCHE BID BIK BMERB1 BNIPL BRCA1 BUB1B C14orf132 C1QTNF6 C21orf58 CBR3 CCDC28B CCDC83 CCNB1 CCNE2 CD274 CDC45 CDC6 CDCA2 CDCA5 CDCA7L CDCA8 CDH24 CDH26 CDK8 CDKN2C CDKN3 CEACAM19 CENPA CENPH CENPK CENPM CENPW CERK CKS1B CKS2 CLDN8 CLYBL CNBD1 CNGA1 CNGB3 CNIH2 COL5A1 COL5A2 COLEC12 CPT1C CRACD CTXN1 DDC DIPK2B DMBX1 DPYSL5 DTL E2F1 EFCAB11 EFHC2 EHBP1L1 EIF4E3 ERV3-1 ESCO2 ESPL1 ESPN EXO1 FAM131B FANCA FANCC FANCD2 FANCI FBXO2 FEN1 FFAR2 FIGNL1 FOS FOXM1 GABRA3 GASK1B GGH GIMAP2 GIMAP6 GINS1 GINS2 GINS4 GPC6 GRAMD1C GRB10 GRIK1 H2AX HAUS1 HAUS8 HIBADH HJURP HOXA10 HOXA11 HOXC4 HSD17B14 IFI27L2 IL17RB IRX3 ISYNA1 KCNG1 KIF2C KLHL1 KNTC1 LAPTM4B LFNG LIN9 LIPH LRRC31 LRRN1 LUZP2 MACIR MACROD1 MAD2L1 MAPK10 MARCKSL1 MASTL MCM10 MCM2 MCM5 MCM7 MDH1B MELK MKI67 MMP16 MND1 MXD3 MYB MYBL2 MYLK MYOF NAALAD2 NDC80 NFKBIZ NIPSNAP3A NPTX2 NRIP1 NUDT1 OIP5 OPRK1 ORC1 PARPBP PBK PCDH11X PCDH11Y PCED1B PCNA PLA2G2A PLCB4 PLD1 PLGRKT PLK2 PLK4 POC1A PRAC1 PRAC2 PRIM1 PRKAR1B PRSS53 PSRC1 PTBP2 RAD51 RAD54L RFC3 RFC5 RIMS1 RNASEH2A ROR2 RPS3A RRM2 RTKN2 RTN4RL1 S100P S1PR3 SCD5 SCIN SELENBP1 SEMA6B SGO1 SI SLC12A2 SLC22A10 SLC30A3 SLC44A1 SLIT1 SLITRK3 SPAG5 SPART SPC24 SPC25 SRCIN1 SSBP2 ST6GALNAC5 ST7 STMN1 SULT2B1 SUSD4 SVIP SYNE1 TCF19 TEAD2 TLL1 TLL2 TMEM116 TMEM238 TMEM38B TMEM59L TMPRSS6 TNC TNFSF10 TNFSF15 TRIM45 TROAP TRPS1 TUBA1A TYMS UBE2T UGT2B15 UGT2B17 UHRF1 UNC5B VAV3 VWA2 XG ZNF629 ZWINT

Column: mmc1.xlsx-Annotation_2-MyList
Genes (267): AADAT AAK1 AASS ABAT ACADL ACE2 ACSL3 ACSM1 ADAM7 ADAM9 AFF3 AHNAK2 AIFM2 AKAP12 ALDH1A3 ALDH4A1 ALDH6A1 ALPK2 ANKH ANKRD37 AOC2 APOF ARFGEF3 ARID5B ARSG ARSI ARSK ASAH1 ASRGL1 ATP1A2 AZGP1 BICD2 BMPR1A BMPR1B C1S C1orf116 C1orf21 C2 CA5B CACNA1D CACNA1H CACNG4 CADPS2 CAMK2D CAP2 CAPN5 CD68 CDC14B CDK6 CDYL2 CENPN CERS6 CFAP221 CHPF CHRNA2 CLGN CPE CPEB3 CRYM CSGALNACT1 CTNNA2 CYP11A1 DBI DEGS1 DHCR24 DIPK2A DNALI1 DOCK8 DPP4 ECI2 EDA EDEM3 EFNA5 ELK4 ELL2 ELOVL5 ELOVL7 ENDOD1 ENTPD3 EPDR1 ERO1A F5 FAM174B FAM234B FASN FBXO38 FGFR3 FKBP5 FLVCR2 FOXD4 FZD4 GFM1 GLRX2 GLUD1 GNMT GPD1L GPLD1 GPR158 GPSM3 GPT2 GREB1 GRIN3A GSTA2 GUCY1A1 H1-2 H2BC21 HACD2 HERC3 HHIPL2 HK2 HMGCS1 HOMER2 HPGD HPX IFT57 IGF1R INPP4B INSIG1 IQGAP2 IRS1 IRS2 KCNMA1 KIF5C KL KLK2 KLK3 KLK4 KRT19 KRT6B KRT80 LAMC2 LAT2 LDLRAD3 LIFR LIMCH1 LMLN LPAR3 LPIN1 LSS LXN MAF MALL MALT1 MAP9 MAPK4 MBD2 MBOAT2 MCTP2 MERTK MESP1 MNMIP1 MON1B MPC2 MT1F MT1G MTMR9 MYBPC1 MYCBP2 MYH15 MYO1B NDRG1 NEDD4L NGFR NKX3-1 NT5DC3 ORM1 OSBPL8 OTULINL PARM1 PCLO PDE9A PDLIM5 PDS5B PEX10 PGC PGM3 PHACTR2 PLCH2 PLPP1 PLPP5 PMEPA1 PNMA1 PPFIBP2 PRAG1 PRKCH PRSS23 PRUNE2 PTCRA PTGFR PTGR1 PTPN21 PTPRM RAB27A RAB32 RAB3B RAP1GAP RASD1 RBMXL2 RHOU RNF150 RPS6KA3 RPS6KA6 SC5D SEC14L2 SEMA4G SERPIND1 SH3BGRL SIPA1L2 SLC15A2 SLC16A6 SLC16A9 SLC19A2 SLC26A2 SLC26A3 SLC35B4 SLC38A4 SLC39A10 SLC43A1 SLC45A3 SLC9A2 SMCO4 SNAI2 SNCG SNX10 SOAT1 SOCS2 SORD SPAG17 SPOCK1 ST6GALNAC1 STARD13 STEAP4 STK39 STMN4 STXBP5 SYNJ1 TAOK3 TARP TBC1D1 TENM1 TM4SF1 TMCC3 TMEM121B TMEM164 TMEM79 TMPRSS2 TMTC2 TRIM3 TRIM36 TRPM8 TTR TUBA3D TUBA3E UAP1 UGT2B10 UGT2B28 VEGFA VGF VSIG10L WIPI1 WWTR1 YOD1 ZBTB10 ZBTB16 ZNF350 ZNG1A ZPLD1

Column: mmc1.xlsx-Annotation_2-Gene_Symbol
Genes (270): AADAT AAK1 AASS ABAT ACADL ACE2 ACSL3 ACSM1 ADAM7 ADAM9 AFF3 AHNAK2 AIFM2 AKAP12 ALDH1A3 ALDH4A1 ALDH6A1 ALPK2 ANKH ANKRD37 AOC2 APOF ARFGEF3 ARID5B ARSG ARSI ARSK ASAH1 ASRGL1 ATP1A2 AZGP1 BICD2 BMPR1A BMPR1B C1S C1orf116 C1orf21 C2 CA5B CACNA1D CACNA1H CACNG4 CADPS2 CAMK2D CAP2 CAPN5 CD68 CDC14B CDK6 CDYL2 CENPN CERS6 CFAP221 CHPF CHRNA2 CLGN CPE CPEB3 CRYBG1 CRYM CSGALNACT1 CTNNA2 CYP11A1 DBI DEGS1 DHCR24 DIPK2A DNALI1 DOCK8 DPP4 ECI2 EDA EDEM3 EFNA5 ELK4 ELL2 ELOVL5 ELOVL7 ENDOD1 ENTPD3 EPDR1 ERO1A F5 FAM174B FAM234B FASN FBXO38 FGFR3 FKBP5 FLVCR2 FOXD4 FZD4 GFM1 GLRX2 GLUD1 GNMT GPD1L GPLD1 GPR158 GPSM3 GPT2 GREB1 GRIN3A GSTA2 GUCY1A1 H1-2 H2BC21 H2BC5 HACD2 HERC3 HHIPL2 HK2 HMGCS1 HOMER2 HPGD HPX IFT57 IGF1R INPP4B INSIG1 IQGAP2 IRS1 IRS2 KCNMA1 KIF5C KL KLK2 KLK3 KLK4 KRT19 KRT6B KRT80 LAMC2 LAT2 LDLRAD3 LIFR LIMCH1 LMLN LPAR3 LPIN1 LSS LXN MAF MALL MALT1 MAP9 MAPK4 MBD2 MBOAT2 MCTP2 MERTK MESP1 MNMIP1 MON1B MPC2 MT1F MT1G MTMR9 MYBPC1 MYCBP2 MYH15 MYO1B NDRG1 NEDD4L NGFR NKX3-1 NT5DC3 ORM1 OSBPL8 OTULINL PARM1 PCLO PDE9A PDLIM5 PDS5B PEX10 PGC PGM3 PHACTR2 PLCH2 PLPP1 PLPP5 PMEPA1 PNMA1 PPFIBP2 PRAG1 PRKCH PRSS23 PRUNE2 PTCRA PTGFR PTGR1 PTPN21 PTPRM RAB27A RAB32 RAB3B RAP1GAP RASD1 RBMXL2 RHOU RNF150 RPS6KA3 RPS6KA6 SC5D SEC14L2 SEMA4G SERPIND1 SH3BGRL SIPA1L2 SLC15A2 SLC16A6 SLC16A9 SLC19A2 SLC26A2 SLC26A3 SLC35B4 SLC38A4 SLC39A10 SLC43A1 SLC45A3 SLC9A2 SMCO4 SNAI2 SNCG SNX10 SNX19 SOAT1 SOCS2 SORD SPAG17 SPOCK1 ST6GALNAC1 STARD13 STEAP4 STK39 STMN4 STXBP5 SYNJ1 TAOK3 TARP TBC1D1 TENM1 TM4SF1 TMCC3 TMEM121B TMEM164 TMEM79 TMPRSS2 TMTC2 TRIM3 TRIM36 TRPM8 TTR TUBA3D TUBA3E UAP1 UGT2B10 UGT2B28 VEGFA VGF VSIG10L WIPI1 WWTR1 YOD1 ZBTB10 ZBTB16 ZNF350 ZNG1A ZPLD1

Column: mmc1.xlsx-Annotation_3-MyList
Genes (120): AARS1 ABCA2 ADAMTS13 ADM2 AKNA ALB AMIGO1 ANKRD24 ANO8 APOE ARHGEF17 ARHGEF2 ATXN1 BAHCC1 BEST1 CAPN5 CASKIN1 CBX4 CCDC40 CD55 CDH26 CEL CELSR1 CEP164 CES3 COL7A1 CROCC CSAD CTNND1 DNAH1 DOCK6 EGLN2 EME2 ENGASE EPPK1 ERN1 FITM2 FOXN4 FSCN2 GABBR1 GOLGA8A GOLGA8B GRIN1 GTPBP2 HSF4 HSPG2 IDUA IFT140 KCNG1 KIFC2 KNDC1 LAMA5 LENG8 LMNTD2 LMX1B LRP1 LTBP2 LTBP4 MAPK8IP3 MEGF8 MON1B MROH1 MST1 MTCL2 MYO15B NBPF1 NCKAP5L NCOR2 NEIL1 NIBAN1 NPEPL1 PABPC1L PCK2 PCSK4 PDE2A PGGHG PIEZO1 PKD1 PKNOX2 PKP1 PLA2G6 PLCH2 PLEC PLEKHG4 PLXNA3 PNPLA7 PRICKLE4 PROB1 PTCD1 RAB39B RERE RGP1 RGS11 RSRP1 SAMD15 SCNN1D SEMA3B SESN2 SIK1 SLC27A1 SLC4A3 SLC6A9 SLC7A5 SLITRK6 SNED1 SPTBN2 SRCIN1 SVIL SZT2 TAF1C THBS3 TOX3 TRIB3 TRIM66 TSPOAP1 TSSK6 WNK2 ZBTB16 ZNF496 ZNF703

Column: mmc1.xlsx-Annotation_3-Gene_Symbol
Genes (122): AARS1 ABCA2 ADAMTS13 ADM2 AKNA ALB AMIGO1 ANKRD24 ANO8 APOE ARHGEF17 ARHGEF2 ATXN1 BAHCC1 BEST1 CAPN5 CASKIN1 CBX4 CCDC40 CD55 CDH26 CEL CELSR1 CEP164 CES3 COL7A1 CROCC CSAD CTNND1 DNAH1 DOCK6 EGLN2 EME2 ENGASE EPPK1 ERN1 FITM2 FOXN4 FSCN2 GABBR1 GOLGA8A GOLGA8B GRIN1 GTPBP2 GVQW3 HSF4 HSPG2 IDUA IFT140 KCNG1 KIFC2 KNDC1 LAMA5 LENG8 LMNTD2 LMX1B LRP1 LTBP2 LTBP4 MAPK8IP3 MEGF8 MON1B MROH1 MST1 MTCL2 MYO15B NBPF1 NCKAP5L NCOR2 NEIL1 NIBAN1 NPEPL1 PABPC1L PCK2 PCSK4 PDE2A PGGHG PIEZO1 PKD1 PKNOX2 PKP1 PLA2G6 PLCH2 PLEC PLEKHG4 PLXNA3 PNPLA7 PRICKLE4 PROB1 PTCD1 RAB39B RERE RGP1 RGS11 RSRP1 SAMD15 SCNN1D SEMA3B SESN2 SIK1 SLC27A1 SLC4A3 SLC6A9 SLC7A5 SLITRK6 SNED1 SPTBN2 SRCIN1 STYXL2 SVIL SZT2 TAF1C THBS3 TOX3 TRIB3 TRIM66 TSPOAP1 TSSK6 WNK2 ZBTB16 ZNF496 ZNF703

Column: mmc1.xlsx-Annotation_4-MyList
Genes (204): ABRACL ACAT2 ALPK2 ANKRD22 ANKRD37 ANKRD49 APOBEC3B ARPC3 ATOX1 ATP5MK BIK BIRC5 C14orf119 C1D C1QBP C4orf46 CAPZA2 CBX3 CCDC126 CCNA2 CCNC CCNE2 CD163L1 CD177 CDK1 CDKN3 CENPA CENPI CENPK CENPQ CENPW CHCHD1 CHRNA5 CKLF CKS2 CLEC7A COMMD8 COPS9 COX14 COX16 COX6C COX7A2 COX7B COXFA4 DBF4 DBI DCK DDIAS DEPDC1B DLGAP5 DNASE2B DSCC1 EBP ECT2 EGLN3 ERCC6L ESCO2 FAM229B FFAR2 FIRRM FOXN2 FUNDC2 FXYD3 GADD45GIP1 GCH1 GEMIN6 GINS1 GINS2 GLA GLMN GON7 GSTO1 H1-2 H2AZ1 HAUS8 HELLS HIGD1A HINT1 HMGN5 HMMR HSD17B11 IDI1 IFI44 ITGAE KLHL1 KRT10 LIN9 LSM2 LSM3 MAD2L1 MELK MESP1 MGST3 MND1 MORN2 MPZL2 MRPL13 MRPL27 MRPL33 MRPL54 MSMO1 MT1X MT2A MYL6 MZT1 NAT1 NCEH1 NDUFAF8 NDUFB1 NDUFB3 NDUFB6 NDUFC2 NENF NICOL1 NME1 NMU NUDT8 NUF2 OAS1 OST4 PARPBP PBK PCNA PDCD10 PET100 PEX2 PFDN5 PFDN6 PGC PLA1A POLB POLE2 POLR3G PPIA PRRG4 PSMA3 PTTG1 RANBP3L RBIS RBMXL2 RBX1 RLIG1 ROMO1 RPA3 RPL26L1 RPL27A RPL34 RPL35A RPL38 RPL39 RPL9 RPS10 RPS18 RPS21 RPS26 RPS3A RPS7 S100A13 SCOC SEC61G SELENOM SELENOT SIVA1 SKA2 SKIC8 SKP1 SLIRP SNRPD1 SNRPE SNRPF SNRPG SNX7 SPC25 SREK1IP1 SRP9 SS18L2 STMN1 SUB1 SYTL2 TEX30 TIMM10 TM4SF1 TMEM106C TMEM141 TMEM160 TMOD1 TMSB10 TMSB15A TMSB4X TNFSF10 TOMM6 TRAPPC2B TTK TUBD1 TXN TYMS UBE2T UGT2B15 UGT2B17 UGT2B28 UQCRH UQCRQ VAMP8 ZWILCH

Column: mmc1.xlsx-Annotation_4-Gene_Symbol
Genes (206): ABRACL ACAT2 ALPK2 ANKRD22 ANKRD37 ANKRD49 APOBEC3B ARPC3 ATOX1 ATP5MK BHLHE40 BIK BIRC5 C14orf119 C1D C1QBP C4orf46 CAPZA2 CBX3 CCDC126 CCNA2 CCNC CCNE2 CD163L1 CD177 CDK1 CDKN3 CENPA CENPI CENPK CENPQ CENPS CENPW CHCHD1 CHRNA5 CKLF CKS2 CLEC7A COMMD8 COPS9 COX14 COX16 COX6C COX7A2 COX7B COXFA4 DBF4 DBI DCK DDIAS DEPDC1B DLGAP5 DNASE2B DSCC1 EBP ECT2 EGLN3 ERCC6L ESCO2 FAM229B FFAR2 FIRRM FOXN2 FUNDC2 FXYD3 GADD45GIP1 GCH1 GEMIN6 GINS1 GINS2 GLA GLMN GON7 GSTO1 H1-2 H2AZ1 HAUS8 HELLS HIGD1A HINT1 HMGN5 HMMR HSD17B11 IDI1 IFI44 ITGAE KLHL1 KRT10 LIN9 LSM2 LSM3 MAD2L1 MELK MESP1 MGST3 MND1 MORN2 MPZL2 MRPL13 MRPL27 MRPL33 MRPL54 MSMO1 MT1X MT2A MYL6 MZT1 NAT1 NCEH1 NDUFAF8 NDUFB1 NDUFB3 NDUFB6 NDUFC2 NENF NICOL1 NME1 NMU NUDT8 NUF2 OAS1 OST4 PARPBP PBK PCNA PDCD10 PET100 PEX2 PFDN5 PFDN6 PGC PLA1A POLB POLE2 POLR3G PPIA PRRG4 PSMA3 PTTG1 RANBP3L RBIS RBMXL2 RBX1 RLIG1 ROMO1 RPA3 RPL26L1 RPL27A RPL34 RPL35A RPL38 RPL39 RPL9 RPS10 RPS18 RPS21 RPS26 RPS3A RPS7 S100A13 SCOC SEC61G SELENOM SELENOT SIVA1 SKA2 SKIC8 SKP1 SLIRP SNRPD1 SNRPE SNRPF SNRPG SNX7 SPC25 SREK1IP1 SRP9 SS18L2 STMN1 SUB1 SYTL2 TEX30 TIMM10 TM4SF1 TMEM106C TMEM141 TMEM160 TMOD1 TMSB10 TMSB15A TMSB4X TNFSF10 TOMM6 TRAPPC2B TTK TUBD1 TXN TYMS UBE2T UGT2B15 UGT2B17 UGT2B28 UQCRH UQCRQ VAMP8 ZWILCH

Column: mmc1.xlsx-Annotation_5-MyList
Genes (393): AADAT ABCB6 ABCC11 ABCC2 ABCC4 ABHD2 ABLIM3 ACE2 ACHE ACSL3 ADA2 ADAM7 ADM2 ADRB2 AFF3 AGR2 AKAP12 ALB ALDH1A1 ALDH1A3 ALDH7A1 ALDOB ALPK2 ALPP AMBP ANGPT2 ANK1 ANKH ANXA2 AOC2 APOA1 APOB APOE APOH ARHGAP26 ARHGEF2 ARHGEF26 ARSG ASNS ATF3 ATF4 ATP10A ATP2C2 AZGP1 B4GALT1 BCL11B BEST1 BHLHA15 BMPR1B C17orf58 C1orf21 C2orf72 C3 CA3 CACNG4 CAP2 CAPN5 CARS1 CCDC141 CCPG1 CD44 CD55 CD68 CD74 CDC42EP1 CDK18 CDKN1A CDO1 CDYL2 CEBPG CEMIP CENPN CES1 CES3 CFH CHAC1 CHRNA2 CLGN CLIC4 CMKLR2 CNGB3 CNTNAP2 COL12A1 COL1A2 COL7A1 COXFA4L2 CPEB3 CREB3L2 CRISP3 CSGALNACT2 CTBS CTH CYBA CYP11A1 CYP1B1 CYP2A6 DDIT3 DDIT4 DEGS1 DHCR24 DHRS2 DHRS3 DIPK2A DMBT1 DMGDH DNAJA4 DNAJB9 DNAJC10 DOCK11 DPP4 DUSP4 EDA EGF EHF ELL2 ELOVL5 ELOVL7 ENTPD5 ERG ERN1 ERRFI1 ESRP1 F5 FABP1 FAM174B FAM43A FAM86B1 FASN FGA FGB FGF21 FGFR3 FGG FHDC1 FIBIN FKBP5 FLRT1 FN1 FOLR1 FOS FOXN4 FUT1 FUT3 GALNT7 GC GDF15 GDPD1 GGT1 GLYATL1 GNAI1 GNB4 GPLD1 GPR158 GPT2 GRIN3A GRPEL2 GSTM5 GTPBP2 HACD2 HEG1 HERC3 HERPUD1 HHIPL2 HK2 HLA-DPA1 HLA-DPB1 HOMER2 HPGD HRNR HSPA13 IARS1 IDH1 IFRD1 IFT57 IGF1R IL2RA IL2RG IL9 INPP4B IQGAP2 IRF4 IRS2 ITGA6 ITM2A JDP2 KCNMA1 KCNN2 KCNQ4 KL KLF4 KLF5 KLHDC7B KLHL29 KLK15 KLK2 KLK3 KLK4 KNDC1 KRT19 L3MBTL3 LAT2 LCP1 LDLRAD1 LGALS1 LGR6 LONP1 LPAR3 LPIN1 LPO LRATD1 LRG1 LRRC8D MAB21L4 MAK MAP3K14 MAPK6 MAT1A MBOAT2 MCCC2 MCFD2 ME1 MGLL MIA2 MICALL1 MMP14 MMP17 MNX1 MOCOS MON1B MPC2 MTHFD2 MYBPC1 MYC MYO1B MYO1G NAV3 NBPF1 NDRG1 NIBAN1 NKX3-1 NOX5 NPC1 NPR1 NPY NTS OAT OR51E2 OSBPL8 PABPC1L PAH PAQR6 PCDH1 PCK1 PCK2 PCSK9 PDE2A PDE9A PDIA5 PDK1 PEG10 PEG3 PER1 PEX10 PGC PIK3R6 PLA2G4D PLA2G5 PLEKHH2 PLOD2 PLPP3 PMAIP1 PMEPA1 PNLIP PNMA1 PNMA5 PPM1E PRAG1 PREX1 PRKCH PRSS27 PSAT1 PTCH1 PTGER4 PTGS2 PTPDC1 PTPRJ RAB39B RASD1 RASSF3 RBM24 RBP4 RELB RHBDD1 RIN2 RIPOR2 RNF41 RUNX1 RUNX2 S100A6 S100P SAT1 SCD SDR9C7 SEC24D SERPINA1 SERPINA3 SERPINC1 SESN2 SHMT2 SIPA1L2 SLC16A1 SLC16A3 SLC16A6 SLC19A2 SLC1A4 SLC1A5 SLC25A36 SLC2A10 SLC2A3 SLC31A1 SLC38A4 SLC38A5 SLC43A1 SLC45A3 SLC4A5 SLC6A9 SLC7A1 SLC7A11 SLC7A5 SLITRK6 SMAD9 SMIM13 SMOC1 SNAI2 SOCS2 SOCS3 SORD SPARC SPATA18 SPATA2 SPRY1 SREBF2 ST6GALNAC1 STC1 STC2 STK17B STK39 STON1 TAF4B TAOK3 TARP TAT TENM1 TF TGM1 TGM2 THBS1 THSD4 TIMP1 TM4SF1 TMEM121B TMEM154 TMEM267 TMEM45B TMPRSS2 TMTC2 TNFAIP8 TNFRSF4 TNS4 TPM2 TRAF1 TRIB3 TRIM2 TRPM8 TSC22D3 TTC39B TUBA3D TUBA3E TUBE1 UAP1 UBE2J1 ULBP1 UTS2 VEGFA VGF VTN WARS1 WWC2 WWTR1 XPOT YARS1 ZBTB10 ZBTB16

Column: mmc1.xlsx-Annotation_5-Gene_Symbol
Genes (397): AADAT ABCB6 ABCC11 ABCC2 ABCC4 ABHD2 ABLIM3 ACE2 ACHE ACSL3 ADA2 ADAM7 ADM2 ADRB2 AFF3 AGR2 AKAP12 ALB ALDH1A1 ALDH1A3 ALDH7A1 ALDOB ALPK2 ALPP AMBP ANGPT2 ANK1 ANKH ANXA2 AOC2 APOA1 APOB APOE APOH ARHGAP26 ARHGEF2 ARHGEF26 ARSG ASNS ATF3 ATF4 ATP10A ATP2C2 AZGP1 B4GALT1 BCL11B BEST1 BHLHA15 BMPR1B C17orf58 C1orf21 C2orf72 C3 CA3 CACNG4 CAP2 CAPN5 CARS1 CCDC141 CCPG1 CD44 CD55 CD68 CD74 CDC42EP1 CDK18 CDKN1A CDO1 CDYL2 CEBPG CEMIP CENPN CES1 CES3 CFH CHAC1 CHRNA2 CLGN CLIC4 CMKLR2 CNGB3 CNTNAP2 COL12A1 COL1A2 COL7A1 COXFA4L2 CPEB3 CREB3L2 CRISP3 CRYBG1 CSGALNACT2 CTBS CTH CYBA CYP11A1 CYP1B1 CYP2A6 DDIT3 DDIT4 DEGS1 DHCR24 DHRS2 DHRS3 DIPK2A DMBT1 DMGDH DNAJA4 DNAJB9 DNAJC10 DOCK11 DPP4 DUSP4 EDA EGF EHF ELL2 ELOVL5 ELOVL7 ENTPD5 ERG ERN1 ERRFI1 ESRP1 F5 FABP1 FAM174B FAM43A FAM86B1 FASN FGA FGB FGF21 FGFR3 FGG FHDC1 FIBIN FKBP5 FLRT1 FN1 FOLR1 FOS FOXN4 FUT1 FUT3 GALNT7 GARS1 GC GDF15 GDPD1 GGT1 GLYATL1 GNAI1 GNB4 GPLD1 GPR158 GPT2 GRIN3A GRPEL2 GSTM5 GTPBP2 HACD2 HEG1 HERC3 HERPUD1 HHIPL2 HK2 HLA-DPA1 HLA-DPB1 HOMER2 HPGD HRNR HSPA13 IARS1 IDH1 IFRD1 IFT57 IGF1R IL2RA IL2RG IL9 INPP4B IQGAP2 IRF4 IRS2 ITGA6 ITM2A JDP2 KCNMA1 KCNN2 KCNQ4 KL KLF4 KLF5 KLHDC7B KLHL29 KLK15 KLK2 KLK3 KLK4 KNDC1 KRT19 L3MBTL3 LAT2 LCP1 LDLRAD1 LGALS1 LGR6 LONP1 LPAR3 LPIN1 LPO LRATD1 LRG1 LRRC8D MAB21L4 MAK MAP3K14 MAPK6 MAT1A MBOAT2 MCCC2 MCFD2 ME1 MGLL MIA2 MICALL1 MMP14 MMP17 MNX1 MOCOS MON1B MPC2 MTHFD2 MYBPC1 MYC MYO1B MYO1G NAV3 NBPF1 NDRG1 NIBAN1 NKX3-1 NOX5 NPC1 NPR1 NPY NTS OAT OR51E2 OSBPL8 PABPC1L PAH PAQR6 PCDH1 PCK1 PCK2 PCSK9 PDE2A PDE9A PDIA5 PDK1 PEG10 PEG3 PER1 PEX10 PGC PIK3R6 PLA2G4D PLA2G5 PLEKHH2 PLOD2 PLPP3 PMAIP1 PMEPA1 PNLIP PNMA1 PNMA5 PPM1E PRAG1 PREX1 PRKCH PRSS27 PSAT1 PTCH1 PTGER4 PTGS2 PTPDC1 PTPRJ RAB39B RASD1 RASSF3 RBM24 RBP4 RELB RHBDD1 RIN2 RIPOR2 RNF41 RUNX1 RUNX2 S100A6 S100P SARS1 SAT1 SCD SDR9C7 SEC24D SERPINA1 SERPINA3 SERPINC1 SESN2 SHMT2 SIPA1L2 SLC16A1 SLC16A3 SLC16A6 SLC19A2 SLC1A4 SLC1A5 SLC25A36 SLC2A10 SLC2A3 SLC31A1 SLC38A4 SLC38A5 SLC43A1 SLC45A3 SLC4A5 SLC6A9 SLC7A1 SLC7A11 SLC7A5 SLITRK6 SMAD9 SMIM13 SMOC1 SNAI2 SOCS2 SOCS3 SORD SPARC SPATA18 SPATA2 SPRY1 SREBF2 ST6GALNAC1 STC1 STC2 STK17B STK39 STON1 STYXL2 TAF4B TAOK3 TARP TAT TENM1 TF TGM1 TGM2 THBS1 THSD4 TIMP1 TM4SF1 TMEM121B TMEM154 TMEM267 TMEM45B TMPRSS2 TMTC2 TNFAIP8 TNFRSF4 TNS4 TPM2 TRAF1 TRIB3 TRIM2 TRPM8 TSC22D3 TTC39B TUBA3D TUBA3E TUBE1 UAP1 UBE2J1 ULBP1 UTS2 VEGFA VGF VTN WARS1 WWC2 WWTR1 XPOT YARS1 ZBTB10 ZBTB16

Column: mmc1.xlsx-Annotation_6-MyList
Genes (302): AAMDC ABCA1 ABCC8 ABCG1 ABCG2 ACAA2 ACKR3 ACP3 ADAM2 ADAM23 ADRA2A AMIGO2 AMIGO3 AMOTL1 ANKRD16 ANKRD44 ANTXR1 AOC1 ARSI ATP1B1 ATP2B1 BCAM BCL7C BFSP1 BMERB1 BMF BMX BRDT BTD C12orf75 C16orf89 C19orf81 C1QTNF3 C1QTNF6 C1R C1orf53 CACNA1G CACNB3 CAMK1D CAMK2N1 CBLN2 CCDC28B CCDC69 CCDC83 CD200 CDH24 CDK8 CERK CITED2 CLU CLUL1 CMC4 CNFN CNGA1 COL5A2 COLEC12 COLQ COPS9 CORO1A CSMD1 CSRNP3 CTXN1 DAB1 DAPK2 DDAH2 DDC DEGS2 DHRS13 DIPK2B DNAJC6 DNLZ DOCK4 DPY19L1 DPYSL2 DPYSL5 DYNLT4 EDN2 EFCAB11 EFHC2 EFNB3 EFR3B EMID1 ENPP5 ERV3-1 ETNK2 ETNPPL EVA1B EXPH5 FAM131B FAM171A2 FAM89B FBXL7 FBXO2 FEZF2 GABRA3 GADD45GIP1 GALNT18 GASK1B GCG GCHFR GLI3 GLRX GNG13 GPER1 GPR63 GRAMD1C GRB10 GRIK1 GRIK2 H2AC8 HACL1 HEPACAM HERC1 HIBADH HOXA10 HOXA11 HOXC13 HOXC9 HSD17B14 HTRA1 ID1 ID3 IFI27L2 IL1B IL1RN IL36G ILDR2 INKA2 INSIG2 IRX3 IRX5 ITGAE JAKMIP1 KALRN KCNK13 KIF3C KLHL1 KMT2C LAMTOR4 LEF1 LFNG LIPT2 LRRC31 LRRN1 MAN1A1 MANEA MAP1A MAPK10 MAPRE2 MARCKSL1 MAST4 MATN2 MCC MCTP1 MDGA1 MECOM METRN MGMT MID1 MME MMP24OS MT1F MVP MYB MYL6 MYL6B MYLK MYRIP NAA38 NAIP NAP1L3 NAPEPLD NDP NDUFA3 NDUFAF4 NDUFAF8 NDUFB1 NDUFB4 NENF NES NHLRC4 NICOL1 NIPSNAP3A NPC2 NRG3 NSG1 NUDT14 NWD1 OLFM2 OPRK1 OPTN OSR2 OST4 PACRG PARVG PCDH11X PCDH11Y PCDHB14 PCDHB15 PCED1B PCSK1N PDE4D PEBP4 PET100 PFDN5 PGM2L1 PITX1 PLA2G2A PLD1 POLR2L POU2AF3 PPP1R14B PPP1R18 PRAC1 PRKN PTPRR RANBP3L RBMXL2 RBP5 RCAN2 REEP1 RFX3 RNF43 ROMO1 ROR2 RPL37A RPL38 RPS10 RPS21 RTN4RL1 SCD5 SCPEP1 SELENBP1 SELENOW SEMA6A SEMA6B SERPINI1 SESN1 SESN3 SHC2 SHF SI SKAP2 SKOR2 SLC12A2 SLC12A6 SLC30A10 SLC35F3 SLC38A9 SLC44A1 SLC44A3 SLC6A20 SLITRK3 SMARCD3 SNRK SPECC1 SPTLC3 SQOR SRGAP3 SSBP2 ST6GALNAC5 STAC STON2 STXBP5L SUSD4 SVIP SYNE1 SYTL2 TARS3 TEAD2 TFF3 TLL1 TLL2 TMEM160 TMEM238 TMEM38B TMEM59L TMPRSS6 TMSB10 TMSB15A TMSB4X TRAPPC2L TRPS1 TSHZ3 TSTD1 TUBA1A TUBB3 TULP4 UGT2B15 UGT2B17 UQCC5 VAV3 VWA2 WDFY3 WNT2B WNT5A YPEL1 ZFHX4 ZNF578 ZNF629 ZNF771 ZSWIM5

Column: mmc1.xlsx-Annotation_6-Gene_Symbol
Genes (303): AAMDC ABCA1 ABCC8 ABCG1 ABCG2 ACAA2 ACKR3 ACP3 ADAM2 ADAM23 ADRA2A AMIGO2 AMIGO3 AMOTL1 ANKRD16 ANKRD44 ANTXR1 AOC1 ARSI ATP1B1 ATP2B1 BCAM BCL7C BFSP1 BMERB1 BMF BMX BRDT BTD C12orf75 C16orf89 C19orf81 C1QTNF3 C1QTNF6 C1R C1orf53 CACNA1G CACNB3 CAMK1D CAMK2N1 CBLN2 CCDC28B CCDC69 CCDC83 CD200 CDH24 CDK8 CERK CITED2 CLU CLUL1 CMC4 CNFN CNGA1 COL5A2 COLEC12 COLQ COPS9 CORO1A CSMD1 CSRNP3 CTXN1 DAB1 DAPK2 DDAH2 DDC DEGS2 DHRS13 DIPK2B DNAJC6 DNLZ DOCK4 DPY19L1 DPYSL2 DPYSL5 DYNLT4 EDN2 EFCAB11 EFHC2 EFNB3 EFR3B EMID1 ENPP5 ERV3-1 ETNK2 ETNPPL EVA1B EXPH5 FAM131B FAM171A2 FAM89B FBXL7 FBXO2 FEZF2 GABRA3 GADD45GIP1 GALNT18 GASK1B GCG GCHFR GLI3 GLRX GNG13 GPER1 GPR63 GRAMD1C GRB10 GRIK1 GRIK2 H2AC8 HACL1 HEPACAM HERC1 HIBADH HOXA10 HOXA11 HOXC13 HOXC9 HSD17B14 HTRA1 ID1 ID3 IFI27L2 IL1B IL1RN IL36G ILDR2 INKA2 INSIG2 IRX3 IRX5 ITGAE JAKMIP1 KALRN KCNK13 KIF3C KLHL1 KMT2C LAMTOR4 LEF1 LFNG LIPT2 LRRC31 LRRN1 MAN1A1 MANEA MAP1A MAPK10 MAPRE2 MARCKSL1 MAST4 MATN2 MCC MCTP1 MDGA1 MECOM METRN MGMT MID1 MISP3 MME MMP24OS MT1F MVP MYB MYL6 MYL6B MYLK MYRIP NAA38 NAIP NAP1L3 NAPEPLD NDP NDUFA3 NDUFAF4 NDUFAF8 NDUFB1 NDUFB4 NENF NES NHLRC4 NICOL1 NIPSNAP3A NPC2 NRG3 NSG1 NUDT14 NWD1 OLFM2 OPRK1 OPTN OSR2 OST4 PACRG PARVG PCDH11X PCDH11Y PCDHB14 PCDHB15 PCED1B PCSK1N PDE4D PEBP4 PET100 PFDN5 PGM2L1 PITX1 PLA2G2A PLD1 POLR2L POU2AF3 PPP1R14B PPP1R18 PRAC1 PRKN PTPRR RANBP3L RBMXL2 RBP5 RCAN2 REEP1 RFX3 RNF43 ROMO1 ROR2 RPL37A RPL38 RPS10 RPS21 RTN4RL1 SCD5 SCPEP1 SELENBP1 SELENOW SEMA6A SEMA6B SERPINI1 SESN1 SESN3 SHC2 SHF SI SKAP2 SKOR2 SLC12A2 SLC12A6 SLC30A10 SLC35F3 SLC38A9 SLC44A1 SLC44A3 SLC6A20 SLITRK3 SMARCD3 SNRK SPECC1 SPTLC3 SQOR SRGAP3 SSBP2 ST6GALNAC5 STAC STON2 STXBP5L SUSD4 SVIP SYNE1 SYTL2 TARS3 TEAD2 TFF3 TLL1 TLL2 TMEM160 TMEM238 TMEM38B TMEM59L TMPRSS6 TMSB10 TMSB15A TMSB4X TRAPPC2L TRPS1 TSHZ3 TSTD1 TUBA1A TUBB3 TULP4 UGT2B15 UGT2B17 UQCC5 VAV3 VWA2 WDFY3 WNT2B WNT5A YPEL1 ZFHX4 ZNF578 ZNF629 ZNF771 ZSWIM5

Column: mmc1.xlsx-Annotation_7-MyList; mmc1.xlsx-Annotation_7-Gene_Symbol
Genes (61): ABCC8 ADCY1 ADCY7 ANKRD30BL APBB1 ARHGAP30 BAHCC1 C1R CAPN5 CDH3 CITED2 COL5A2 CPSF1 DOC2A EPPK1 EVC FBLN2 GAS6 GPRIN2 IQGAP2 KCNQ5 KMT2C LAMC3 LPCAT4 LRP1 LRRN1 MACF1 MAP3K12 MID1 MST1 MTCL2 MYLK NCKAP5L NCR3LG1 OBSCN OPRK1 PABPC1L PELI2 PITX1 PKD1 PKNOX2 PLEKHG4 PRPF40B PTPN14 RCN3 ROBO3 SEMA3G SLIT1 SPTBN5 TBC1D4 THRB TLN2 TNIK TUBB4A VSTM2L VWA2 WNT5A ZBED6 ZBTB12 ZIC2 ZNF462

Column: mmc1.xlsx-Annotation_8-MyList; mmc1.xlsx-Annotation_8-Gene_Symbol
Genes (278): ABCA12 ABCC4 ABCG2 ABHD17C ABHD2 ACE2 ACHE ACP3 ADGRF4 ADPRM AGR2 AKAP5 AKR1C3 AMD1 ANK1 ANKH ANKRD22 ANXA1 APCDD1 APOD APOL1 APOL3 APOL4 APOL6 AQP3 ARFGAP3 ARHGAP18 ASAH1 ASZ1 ATMIN ATOSB ATP8A1 B2M BASP1 BBOF1 BCAP29 BCAS1 BCHE BDH2 BIK BIRC3 BMPR1B BNIPL C1D C1orf226 CASP10 CATSPERB CCDC83 CCL20 CCNC CCNH CD24 CD55 CD58 CD63 CD68 CDKN2B CDYL2 CEACAM19 CENPN CLDN12 CLDN8 CLEC7A CNGB3 CPE CPNE4 CPS1 CRIP2 CROT CRYAB CSGALNACT1 CTSS DEGS1 DIXDC1 DNAJB9 DNAJC12 DNASE1L3 ECM1 EEF1E1 EGLN1 EGLN3 EMP1 ENPP5 ENTPD5 EPB41L3 FAM107B FAM162A FAM177B FAXDC2 FFAR2 FLVCR2 FN1 FOS FXYD3 GABARAPL1 GALNT7 GBP2 GBP3 GDF15 GGT6 GHR GIMAP2 GIMAP6 GLYATL1 GLYATL2 GRAMD1C GSKIP HEPH HGD HHIPL2 HLA-F HMGCS2 HOPX HSH2D HSPB8 HYAL1 ID1 ID2 IDH1 IDI1 IL2RG IL32 INSIG1 ISG20 ITM2A IYD IZUMO4 KL KLF4 KLHL1 KLK2 KLK3 KLK4 KRTAP13-2 LACTB2 LAMB3 LCP1 LIPH LMO7 LPAR6 LPXN LRG1 LRP4 LYPLAL1 MALL MAP3K5 MAPK10 MAPK4 MCCC2 MED31 MGLL MINDY3 MISP MLF1 MRPL13 MSMO1 MUC3A MYL12B MYOF NEDD9 NFAM1 NFKB1 NFKBIZ NIPAL2 NIPSNAP3A NKX3-1 NOSTRIN NOX1 NOX5 NRBP2 OAS1 OAT OAZ3 PARM1 PCDH11Y PDE4B PDE7B PDZD11 PEX11A PFN2 PHLDA2 PMEL PNPLA8 POLR3G POTEJ PRSS27 PRSS53 PSD3 RAB27B RAB32 RAET1L RANBP9 RAP2C RDX REEP3 REG4 RELB RHOU RTN4 RUNX2 RWDD2A S100P SAR1B SAT1 SCARB2 SCIN SDCBP2 SDR9C7 SEC11C SELENOK SELENOM SELENOP SELENOT SEMA3C SERHL2 SERPINB8 SERPINI1 SFN SFTPA2 SGPP1 SH3BGRL3 SHC4 SIK1 SLC44A3 SLC5A7 SLC6A12 SMIM14 SMIM5 SMOC1 SNRPN SPCS3 ST6GALNAC1 STARD4 STBD1 STK17A STK26 STK3 STK39 STMN4 STON1 STS SYNE1 SYNPO2L SYTL2 TARP TBXAS1 TCIM TENT5A THRSP TM4SF1 TMEM165 TMEM45B TMPRSS11E TNFAIP8 TNFRSF12A TNFSF10 TNFSF15 TRIM49 TRPM8 TSLIG1 TSPAN1 TSPAN13 TSPAN31 TSPAN5 TSPAN8 TUBD1 UGT2B10 UGT2B17 UNC13B VAV3 VWA7 VWF WDR44 XG ZC3H12C ZFAND2A ZFP36L2 ZNF703

Column: mmc1.xlsx-Annotation_9-MyList
Genes (120): ACP2 ACTG2 ADGRF1 ADGRG6 ADRB3 ALB ALPP APOA1 APOL1 ARID5A ATP1A2 BIRC3 BPIFB2 C3 CA3 CADPS2 CAV1 CCDC80 CD36 CD74 CES1 CFH COL2A1 COL5A2 CREB3L1 CYP2E1 DAPK1 DHRS2 DHRS3 DMBT1 DOK7 DUSP5 DUSP6 EGLN2 ENTPD2 ETV4 FABP4 FAM167A FDXR FEZ1 FGA FGB FGG FJX1 FOLR1 GC GLI3 GPRC5A GSTA1 HLA-DMA HPSE2 ICOSLG IER3 IGSF3 IL32 IQGAP2 IRAK2 IRF1 KCNN4 KIFC3 KRT17 KYNU L1CAM LGALS3BP LIPE LPL LUC7L2 MSN MUC3A MYH11 NATD1 NFKB2 NNAT NTS NUDT4 OPTN PCK1 PCSK9 PGCKA1 PHLDB2 PI3 PIGR PLIN4 PLPPR1 PNMA1 PPL PPP1R15A PRAG1 PRSS21 PSMB9 RBP4 RDH16 RELB RGP1 RHOBTB2 RIPOR2 RND3 SERPINA1 SLC38A5 SLC4A11 SLC52A3 SLC5A1 SLITRK6 SNPH SPARC SPNS1 SSTR5 ST6GALNAC1 TENT5C TF TLL1 TNFAIP3 TNFSF10 TNS3 TYRP1 UBALD1 UGT1A1 UTS2 VIM WNT5A

Column: mmc1.xlsx-Annotation_9-Gene_Symbol
Genes (121): ACP2 ACTG2 ADGRF1 ADGRG6 ADRB3 ALB ALPP APOA1 APOL1 ARID5A ATP1A2 BIRC3 BPIFB2 C3 CA3 CADPS2 CAV1 CCDC80 CD36 CD74 CES1 CFH COL2A1 COL5A2 CREB3L1 CYP2E1 DAPK1 DHRS2 DHRS3 DMBT1 DOK7 DUSP5 DUSP6 EGLN2 ENTPD2 ETV4 FABP4 FAM167A FDXR FEZ1 FGA FGB FGG FJX1 FOLR1 GC GLI3 GPRC5A GSTA1 HLA-DMA HPSE2 ICOSLG IER3 IGSF3 IL32 IQGAP2 IRAK2 IRF1 KCNN4 KIFC3 KRT17 KYNU L1CAM LGALS3BP LIPE LPL LUC7L2 MSN MUC3A MYH11 NATD1 NFKB2 NNAT NTS NUDT4 OPTN PCK1 PCSK9 PGCKA1 PHLDB2 PI3 PIGR PLIN4 PLPPR1 PNMA1 PPL PPP1R15A PRAG1 PRSS21 PSMB9 RBP4 RDH16 RELB RGP1 RHOBTB2 RIPOR2 RND3 SERPINA1 SLC38A5 SLC4A11 SLC52A3 SLC5A1 SLITRK6 SNPH SPARC SPNS1 SSTR5 ST6GALNAC1 STYXL2 TENT5C TF TLL1 TNFAIP3 TNFSF10 TNS3 TYRP1 UBALD1 UGT1A1 UTS2 VIM WNT5A

Column: mmc1.xlsx-Annotation_10-MyList; mmc1.xlsx-Annotation_10-Gene_Symbol
Genes (114): ADGRG2 ADGRL2 ADRA2A ADTRP AKAP12 AMOTL1 APOL4 BAG2 BAMBI BANK1 BRSK2 CACNG8 CCDC126 CENPV CERS1 CFAP69 CLCA2 CLDN8 CTXN1 CYP11A1 CYP1B1 DLG4 DNAH11 E2F5 ENO2 ENPP5 F13A1 FBXL17 FBXO2 FKBP1B FSD1L FSTL1 GAL GPR155 GSAP GSTM3 GULP1 H2AC6 H2BC12 H2BC21 HLA-DQA1 HLA-DQA2 HMX3 HOPX HPGD HSD11B1L ITGAE ITM2A KCNK3 KCNN2 KL LUZP2 LXN LYSMD2 MAGEA10 MAPK10 MESP1 MLF1 MSMB MYBPC1 NAALADL2 NAV1 NDP NETO1 NR5A2 OBSL1 ODF2L OTULINL PALLD PALM3 PHOSPHO2 PLCXD3 PLD5 PLOD2 POTEE POTEI PPFIA2 PROCR PRXL2C RAB27B RANBP3L RELN RLN2 RNF150 RPS10 SFTPA2 SHC4 SHISA9 SLC22A3 SLC30A4 SLC4A10 SLIT1 SNCA SNCG STC1 STXBP5L SYT4 SYTL2 TARP TFF1 TGFB1 TLCD5 TMEM100 TMEM59L TNFRSF19 TNFSF4 TRPM8 TSPAN7 TSPOAP1 TUBA1A UGT2B17 USP9Y ZFX ZNF462
